Paper: PMC9246501
Gene lists read by software from the paper's tables and supplementary files (Rummagene). Names were converted to human gene symbols, whatever the organism studied; row order is not kept.

Column: v1.xml-Table_1-GPCR
Genes (21): ADRA1A, ADRA1B, ADRA1D, ADRA2A, ADRA2B, ADRA2C, ADRB1, ADRB2, ADRB3, CXCR1, CXCR2, CXCR3, CXCR5, HTR2A, HTR2B, HTR2C, SSTR1, SSTR2, SSTR3, SSTR4, SSTR5
